Paper: PMC6054394
Source: Rummagene, which extracts columns of genes from supplementary tables. Genes are given as human symbols even where the study used another organism, and not in the table's order.

Column: pone.0201104.s002.docx-0-Unnamed_0
Caption: complete human 25-plex and mouse 26-plex array data are available in S1 Table and **S2 Table**  Mouse cytokine expression in plasma of mock- and RVFV-infected humanized mice.Mouse cytokine levels in plasma of mock- and RVFV-inoculated humanized mice at terminal timepoints. Historical samples from mock-inoculated (control) SGM3 humanized mice were used to determine baseline expression. Values are expressed as the mean (range) in pg/mL.(DOCX)  Click here for additional data file
Genes (15): IL5, IL2, CCL5, IL18, CCL7, IL4, IL10, IL22, IL17A, IL13, CXCL10, IL9, IL6, CCL2, IL27
